Paper: PMC13674652
Source: Rummagene, which extracts columns of genes from supplementary tables. Genes are given as human symbols even where the study used another organism, and not in the table's order.

Column: IANN_A_2745489_SM5047.xlsx-immunoglobulins_cytokines_and-Multiple_Comparisons
Genes (6): CD40LG, C3, IL10, C4A, CD79A, IL6
